Paper: PMC7521555
Gene lists read by software from the paper's tables and supplementary files (Rummagene). Names were converted to human gene symbols, whatever the organism studied; row order is not kept.

Column: ijmm-46-05-1886.nxml--Gene
Caption: including 21 upregulated genes that were also identified by mRNA sequencing (Fig. S2 and **Table I**)  Potential targets of miR-92a-3p in HUVECsTNFRSF9NCOA7TNFAIP2IL1R1NUAK2INSRGUCY1A3F3 (TF)AQP1C2CD4ASOD2SLC16A7SPASTSGPP2CX3CL1TRAF1TNIP3C8orf4ZC2HC1AICAM1CD83
Genes (20): NCOA7 TNFAIP2 C2CD4A TRAF1 ICAM1 ZC2HC1A NUAK2 INSR IL1R1 TNIP3 GUCY1A1 SOD2 SPAST CD83 TNFRSF9 CX3CL1 SLC16A7 SGPP2 AQP1 TCIM
